Gene lists read by software from the paper's tables and supplementary files (Rummagene). Names were converted to human gene symbols, whatever the organism studied; row order is not kept.

Genes (449): AARSD1 ABHD14B ADA ADAM15 ADGRB3 AKT1S1 ALCAM ANG ANGPTL3 ANPEP ANXA10 AOC1 AOC3 APOM AREG ARNT ARTN ASGR1 ATP6V1F AXIN1 AXL AZU1 BACH1 BIRC2 BLMH BST2 BTN3A2 C1QTNF1 C2 CA1 CA3 CA4 CARHSP1 CASP3 CASP8 CCL11 CCL13 CCL14 CCL15 CCL16 CCL18 CCL19 CCL2 CCL20 CCL23 CCL24 CCL25 CCL27 CCL28 CCL3 CCL4 CCL5 CCL7 CCL8 CD163 CD244 CD274 CD28 CD302 CD33 CD40 CD46 CD5 CD59 CD6 CD63 CD83 CD8A CD93 CDCP1 CDH1 CDH15 CDH17 CDH5 CDSN CEACAM3 CERT1 CES1 CETN2 CFHR5 CHI3L1 CHIT1 CHL1 CKAP4 CLEC4A CLEC4C CLEC4D CLEC4G CLEC6A CLEC7A CLSTN1 CNDP1 CNTN1 CNTNAP2 COL18A1 COL1A1 COMP CPA1 CPB1 CR2 CRADD CRIP2 CRIPTO CRTAC1 CSF1 CST3 CST5 CSTB CTF1 CTSD CTSZ CX3CL1 CXADR CXCL1 CXCL10 CXCL11 CXCL12 CXCL16 CXCL5 CXCL6 CXCL8 CXCL9 DAPP1 DCBLD2 DCTN1 DEFA1 DEFB4A DFFA DGKZ DLK1 DNER DPEP1 DPEP2 DPP10 DPP4 DSG3 DUSP3 ECE1 EDAR EFEMP1 EGFR EGLN1 EIF4B EIF4EBP1 EIF4G1 EIF5A ENG EPCAM EPHA10 EPHB4 EREG F11 F11R F7 FABP4 FAM3B FAP FAS FCAR FCGR2A FCGR3B FCN2 FCRL3 FCRL6 FETUB FGF19 FGF2 FGF21 FGF23 FGF5 FGFR2 FHIT FKBP5 FKBP7 FLT3LG FUT8 FXYD5 GALNT3 GAS6 GBP2 GDF15 GDNF GGT5 GLB1 GNLY GP1BA GP6 GPNMB GRN GSTP1 HCLS1 HEXIM1 HGF HMOX2 HNMT HSD11B1 HSP90B1 HSPG2 ICA1 ICAM1 ICAM2 ICAM3 IFI30 IFNG IFNL1 IFNLR1 IGFBP1 IGFBP2 IGFBP3 IGFBP6 IGFBP7 IKZF2 IL10 IL10RA IL10RB IL12B IL12RB1 IL13 IL15 IL15RA IL17A IL17C IL17RA IL18 IL18BP IL18R1 IL1A IL1R1 IL1R2 IL2 IL20 IL20RA IL22RA1 IL24 IL2RA IL2RB IL32 IL33 IL33R IL3RA IL4 IL5 IL6 IL6R IL7 IL7R ILKAP IMPA1 ING1 IRAK1 IRAK4 IRF9 ISLR2 ITGA11 ITGA6 ITGAM ITGB2 ITGB6 ITM2A JUN KIFBP KIR2DL3 KIRREL2 KIT KITLG KLB KLK6 KLRD1 KPNA1 KRT19 LAG3 LAMP3 LCN2 LDLR LEPR LGALS3 LGALS4 LIF LIFR LILRB1 LILRB2 LILRB4 LILRB5 LTA LTBP2 LTBP3 LTBR LY75 LYVE1 MAD1L1 MASP1 MB MBL2 MEGF9 MEPE MET MFAP5 MGMT MILR1 MMP1 MMP10 MMP2 MMP3 MMP9 MPO NAA10 NCAM1 NCR1 NDRG1 NEFL NF2 NFATC3 NGF NID1 NOTCH1 NOTCH3 NPM1 NPPB NRP1 NRTN NTF3 NTF4 NXPH1 OSM OSMR PADI2 PAEP PAM PCOLCE PCSK9 PDGFA PECAM1 PFDN2 PGLYRP1 PHOSPHO1 PI3 PIK3AP1 PLA2G10 PLA2G7 PLAT PLAUR PLTP PLXNA4 PLXNB2 PMVK PON3 PPP1R9B PPP3R1 PRCP PRDX1 PRDX3 PRDX5 PRKCQ PROC PRSS2 PRTFDC1 PRTN3 PSG1 PSIP1 PSME1 PTH1R PTPN1 PTPRS PTS QPCT RARRES2 RBKS REG1A REG3A RETN RIGI RNF31 RPS6KB1 S100A12 SAA4 SCGB3A2 SELE SELL SELP SERPINA5 SERPINA7 SERPINE1 SFRP1 SFTPD SH2B3 SH2D1A SIRPA SIRT2 SIT1 SLAMF1 SMOC1 SNCG SOD1 SPARCL1 SPON1 SPP1 SPRY2 SRP14 SRPK2 ST6GAL1 STAMBP STC1 SULT1A1 TANK TBCB TCN2 TFF3 TFPI TGFA TGFB1 TGFBI TGFBR3 THBS4 TIE1 TIMD4 TIMP1 TIMP4 TNC TNF TNFRSF10C TNFRSF11B TNFRSF13C TNFRSF14 TNFRSF1A TNFRSF1B TNFRSF9 TNFSF10 TNFSF11 TNFSF12 TNFSF13B TNFSF14 TNXB TPPP3 TPSAB1 TRAF2 TREM1 TREML2 TRIM21 TRIM5 TSLP UBE2F UMOD VASN VCAM1 VEGFA VSTM1 VWF WWP2 ZBTB16
Column: BLOODA_ADV-2023-010728-mmc2.xlsx-Supplemental_Table_2-Unnamed_2; BLOODA_ADV-2023-010728-mmc2.xlsx-Supplemental_Table_4-Unnamed_2

Genes (9): CD33 CXCL9 FCRL6 IL10 IL12B IL32 PLAT PON3 SH2D1A
Column: BLOODA_ADV-2023-010728-mmc2.xlsx-Supplemental_Table_3-Unnamed_2

Paper: PMC10950819
